Source: Rummagene, which extracts columns of genes from supplementary tables. Genes are given as human symbols even where the study used another organism, and not in the table's order.

Genes (6): ANLN, CDCA3, DHCR24, MTHFD2, STMN1, XRCC2
Column: CAM4-13-e70349-s003.xlsx-論文-Table_S1_Microarray_analysis_and_univariate_Cox_regression_analysis_of_6_genes_for_disease_recurrence_in_89_patients

Paper: PMC11561421
